Paper: PMC6426263
Source: Rummagene, which extracts columns of genes from supplementary tables. Genes are given as human symbols even where the study used another organism, and not in the table's order.

Column: pgen.1008027.s025.xlsx-Plan1-Gene
Caption: the PBS signal in ATP2B4 gene for both UNC and UNW (Fig 3 and **S6**)  Gene candidates for natural selection in the Uganda North West (UNW) population based on the outlier PBS (99.9th percentile and p-value<0.05) and xpEHH (>2) tests.The SNP with the highest PBS value for each candidate gene is tabulated.(XLSX)  Click here for additional data file
Genes (10): ATP2B4, GLRA3, GPHN, HERC2, KLHL20, NIT2, PALS1, RUSC2, SAXO4, TENM3

Column: pgen.1008027.s026.xlsx-Plan1-Gene
Caption: regions in the Ghanaian, UNW and UNC populations, respectively, (Fig 3, S16 Fig, and S5–**S7**)  Gene candidates for natural selection in the Uganda North Central (UNC) population based on the outlier PBS (99.9th percentile and p-value<0.05) and xpEHH (>2) tests.The SNP with the highest PBS value for each candidate gene is tabulated.(XLSX)  Click here for additional data file
Genes (9): ATP2B4, GPHN, HERC2, IKBKB, KLHL20, LMF1, NIT2, RARB, TENM3
